Gene lists read by software from the paper's tables and supplementary files (Rummagene). Names were converted to human gene symbols, whatever the organism studied; row order is not kept.

Genes (99): ABCB6 ABCC3 ADM AFAP1L2 AKR1B10 AKR1C2 AKR1C3 AKR1C4 ANGPTL4 ANKRD37 ARRDC4 ATF3 ATP6V0A4 B3GLCT BAIAP2L1 BCL2 BRINP2 CUEDC1 CXCL8 CYP1A1 CYP1B1 CYP2F1 DDIT3 DDIT4 DIO2 DNAJB9 EFEMP1 EGR3 ERRFI1 F7 FGB FGG FLRT3 FTH1 GABARAPL1 GADD45A GDF15 GINS4 GPER1 GPX2 HERC5 HERPUD1 HMOX1 HSPA6 ID1 ID2 ID3 IL17C INHBE ISG20 KANK2 KCNJ8 KCNK12 KITLG LCN2 LEF1 LOX MARCKS NIBAN1 NUDT1 OLIG2 OSGIN1 PABPC4L PCED1B PFKFB3 PFKFB4 PGM5 PGR PKIA PMP22 PNPLA7 RAP1GAP RDH12 RFTN1 RGS16 RND3 RTN1 S100P SAMD11 SAT1 SCIN SEL1L3 SERPINA3 SH3TC1 SKIDA1 SLC3A2 SMAD6 SMAD7 SOX7 SRXN1 ST6GALNAC4 STOX1 TMEM31 TNF TSKU TUBB2B TXNIP TXNRD1 UGDH
Column: 12906_2017_2027_MOESM3_ESM.xlsx-Sheet2-Unnamed_1
Caption: The panel of genes upregulated at 24 h, such as AKR1C4, AKR1C**3**  Genes differentially expressed at both 24 h and 48 h of treatment with NDL. (XLSX 15 kb)

Genes (27): ATF4 BBC3 BCL2 CAT CCNA2 CCNB1 CCNE1 CDK1 CDK2 DDIT3 ERN1 ESR1 ESR2 GADD45A GAPDH GDF15 HMOX1 HSPA5 NFE2L2 NIBAN1 PMAIP1 SOD1 SOD2 TCEAL1 TNFSF10 TP53 XBP1
Column: 12906_2017_2027_MOESM1_ESM.xlsx-Sheet3-Unnamed_1
Caption: was then performed in a volume of 40 μL containing gene-specific primers (Additional file **1**)  Primers used for Real-time RT-PCR. (XLSX 12 kb)

Genes (264): ABCB6 ABCC3 ABCG1 ACAD11 ACTA2 ADA ADAP2 ADM ADM2 ADPRM AFF3 AGR2 AKNA AKR1B10 AKR1C2 AKR1C3 AKR1C4 ALDH3B1 ALDOC AMT AMY1A ANGPTL4 ANXA2R ANXA9 ARHGEF2 ASIC1 ASPHD1 ATF3 ATF6 ATP2A2 ATP6V0A4 B9D1 BAIAP2L1 BEX2 BEX4 BEX5 BGN BRINP2 BTG2 C14orf93 CALR CANX CARD9 CCDC9B CCNB1IP1 CCPG1 CD55 CDC42EP5 CDK18 CDK5RAP3 CDKN1A CEBPG CEL CFB CIRBP COMTD1 CRELD1 CRELD2 CTF1 CUEDC1 CXCL8 CYP1A1 CYP1B1 CYP2F1 DDIT3 DDIT4 DHRS2 DHRS3 DMKN DNAJB11 DNAJB9 DNAJC10 DNAJC3 DOP1B DPH5 EEF1AKMT3 EGR3 EML2 ERN1 ERRFI1 ESPN ESRP1 EXOC3L4 F7 FAM167A FAM86B1 FCGBP FES FGB FGG FKBP2 FLRT3 FTH1 FYN GABARAPL1 GADD45A GDF15 GFPT1 GMPPB GNL3 GPC2 GPX2 GSTA4 GTPBP2 H2AC25 HERPUD1 HMOX1 HNMT HRK HSD17B8 HSP90B1 HSPA5 HSPA6 HYOU1 IDH1 IFRD1 IL17C INHBE INO80B ISG20 JUN KAZALD1 KCNG1 KRT7 KRT81 KRT86 LAMP3 LARP6 LCN2 LDHD LETMD1 LHFPL2 LINGO1 LONP1 LOX LRFN2 LRRC73 LRRC8D LYSMD4 MANF MARCKS MB MBOAT1 MEF2D METTL27 MID1IP1 MSTO1 NDRG1 NEURL2 NFE2L1 NIBAN1 NPAS1 NUCB2 NUPR1 OLIG2 OSGIN1 OVOL2 PABPC1L PAQR6 PCED1B PCK2 PCNX2 PDGFRL PDIA4 PDIA6 PEX16 PHLDA3 PLD1 PLEKHG4 PNMA3 PNPLA7 POLD4 POLL PORCN PPM1M PRPH PRSS16 PTRH1 PUS3 PYGB RAB24 RAB3IL1 RAP1GAP RASD1 RASD2 RBKS RDH12 RELL2 RFTN1 RGP1 RGS16 RINL RND3 RPL37 RPS7 RRAGD S100A7A S100P SAT1 SDF2L1 SDSL SEC11C SEL1L3 SELENOM SEPHS2 SEPTIN5 SERPINA3 SESN2 SH3TC1 SIL1 SLC16A5 SLC33A2 SLC3A2 SLC48A1 SLC6A9 SOX7 SPATA20 SPRY1 SPSB2 SRXN1 ST6GAL1 ST6GALNAC4 STEAP3 SULT1A1 SYNE3 SYTL1 TFF3 TFG TGM1 TH THBS3 TMEM125 TMEM141 TMEM150A TMEM198 TMEM50B TMEM52 TNFRSF21 TP53INP1 TSKU TTC17 TTYH1 TUBB2B TUBB3 TXNRD1 U2AF1L4 UBXN1 UCN UCP2 UGDH UGT1A6 ULBP1 UNC5B UNC93B1 WARS1 WDR25 WDR45 ZCCHC7 ZFAND1 ZNF16 ZNF280D ZNF524 ZNF581 ZSCAN2
Column: 12906_2017_2027_MOESM2_ESM.xlsx-Sheet_1-Unnamed_2
Caption: treated to control cells. Applying cut-offs of p < 0.01 and fold change ≥ **2**  Differentially expressed genes in MCF-7 cells after treatment with NDL at 24 h and 48 h. (XLSX 45 kb)

Genes (249): AFAP1L2 ALYREF ANGPTL4 ANKRD37 ANLN APOBEC3B AQP11 ARHGAP11A ARRDC4 ASF1B ASPM ATAD2 AURKA AURKB B3GLCT BAG3 BCL2 BIRC5 BMPR2 BRI3BP BRINP3 BUB1 C9orf40 CCL2 CCN1 CCNA2 CCNB1 CCNB2 CCNE2 CD9 CDC20 CDC25A CDC25C CDCA2 CDCA3 CDCA8 CDK2 CDKN3 CENPA CENPE CENPF CENPI CEP55 CHDH CHEK1 CKAP2 CKAP2L CKS2 CNIH2 CSE1L CTCFL CXCL8 CYP4F22 DCPH1 DEF8 DEPDC1 DEPDC1B DIO2 DLGAP5 DNAJA1 DNMT3B DOCK1 DOCK8 DPY19L1 DUT E2F2 E2F7 EFEMP1 EFNA1 EFNB2 EFR3B ELOVL2 ESPL1 ESR1 ETNK1 EXO1 FAABTP FAM111A FAM117B FAM222A FANCI FBXO5 FEN1 FIGNL1 FREM2 GAS2L1 GBE1 GINS4 GPER1 GPR162 GPSM2 GTSE1 H2AC6 H2AX H2BC5 HERC5 HJURP HMGB2 HMMR HR HSPA14 HSPA2 HSPB8 ID1 ID2 ID3 IFI6 IFIT1 IFITM1 IGSF3 IL19 IL20 ILF3 INSIG1 ISG15 ITGB3BP KANK2 KCNJ8 KCNK12 KIF11 KIF14 KIF18A KIF20A KIF20B KIF23 KIF4A KIFC1 KITLG KNTC1 KPNA2 LBR LEF1 LMNB1 MAD2L1 MASTL MCM10 MCM4 MCM6 MCM7 MEGF9 MELK MICB MKI67 MMD MXD3 MYRFL NCAPD3 NCAPG NCAPG2 NDC80 NEK2 NFKBIZ NMU NUDT1 NUSAP1 OAS3 OPN3 ORC6 PABIR2 PABPC4L PBK PCDH19 PFKFB3 PFKFB4 PGAM1 PGAM4 PGM5 PGR PHF19 PIF1 PIMREG PKIA PKM PLK1 PMEL PMP22 POLE2 POLR2L PRC1 PRR11 PSRC1 PTTG1 RAB23 RACGAP1 RAD21 RAD54L RASL11B RECQL4 REEP1 RELL1 RHOB RRM2 RTN1 RUMY4 S100A10 S100A13 S100A4 SACK1B SACK1D SAMD11 SCIN SERTAD4 SGK1 SGO1 SGO2 SKIDA1 SKP2 SLC24A3 SMAD6 SMAD7 SMC2 SMC4 SMTN SNAP25 SOAT2 SPAG5 SPC25 SPDL1 SRSF2 STC1 STMN1 STOX1 SYNE2 TACC1 TACC3 TENT5B TK1 TMEM14A TMEM31 TMEM64 TMPO TMSB15A TNF TOP2A TPX2 TTK TUBA1A TUBB4B TUBG1 TXNIP TYMS TYRO3 UBE2C UHRF1 WDHD1 WDR76 WEE1 ZNF385B ZWINT
Column: 12906_2017_2027_MOESM2_ESM.xlsx-Sheet_1-Unnamed_7
Caption: treated to control cells. Applying cut-offs of p < 0.01 and fold change ≥ **2**  Differentially expressed genes in MCF-7 cells after treatment with NDL at 24 h and 48 h. (XLSX 45 kb)

Genes (10): ABCC3 ADM AKR1C2 AKR1C3 AKR1C4 CYP1A1 FGB FGG GDF15 RASD1
Column: 12906_2017_Article_2027.nxml--Upregulation
Caption: levels (Fig. 2 and Fig. 3). MCF-7 cells were treated with NDL at the IC**5**  Real-time RT-PCR analysis of gene expression level after treating MCF-7 cells with NDL for 24, 36 and 48 h24 hER stressGRP78ERN1ATF4XBP1DDIT3FAM129AGDF15p53 pathwayTP53RELAGADD45ACDKN1ACell cycleCDK1CDK2CCNBCCNECCNA2ApoptosisBCL2BAXCAS9CAS8NOXAPUMATRAILOxidative stress responseNFE2L2HMOX1CATSOD1SOD2GPX-1Estrogen receptorESR1ESR2

Genes (9): AKR1C3 AKR1C4 CYP1A1 DDIT3 F7 GDF15 HSPA6 LCN2 NIBAN1
Column: 12906_2017_Article_2027.nxml--Unnamed_2

Genes (10): AFAP1L2 EFEMP1 GPER1 ID1 ID3 KCNJ8 KCNK12 SAMD11 SMAD7 TXNIP
Column: 12906_2017_Article_2027.nxml--Unnamed_4

Genes (10): AFAP1L2 CCL2 EFEMP1 ELOVL2 GPER1 ID1 ID3 KCNJ8 NUDT1 TXNIP
Column: 12906_2017_Article_2027.nxml--Unnamed_6

Genes (21): ADM AFAP1L2 AKR1C3 AKR1C4 ANGPTL4 CXCL8 CYP1A1 DDIT3 EFEMP1 F7 GDF15 GPER1 HSPA6 ID1 ID2 ID3 KCNJ8 LCN2 NIBAN1 NUDT1 TXNIP
Column: 12906_2017_Article_2027.nxml--Symbol

Genes (7): CDKN1A CSF2 E2F1 ERBB2 NUPR1 RABL6 TP53
Column: 12906_2017_Article_2027.nxml--Upstream_Regulator_1

Genes (28): ATF4 BAX BBC3 BCL2 CAT CCNA2 CCNB1 CCNE1 CDK1 CDK2 CDKN1A DDIT3 ERN1 ESR1 ESR2 GADD45A GDF15 HMOX1 HSPA5 NFE2L2 NIBAN1 PMAIP1 RELA SOD1 SOD2 TNFSF10 TP53 XBP1
Column: 12906_2017_Article_2027.nxml--Gene

Paper: PMC5716261
